Gene lists read by software from the paper's tables and supplementary files (Rummagene). Names were converted to human gene symbols, whatever the organism studied; row order is not kept.

Genes (19): ANKRD1, AREG, BAALC, CFTR, CXCL13, EGR4, FGL2, FOSB, HBEGF, HMX2, NOXO1, P2RY14, RASA3, SERPINB10, SLCO4C1, SNAI1, ST18, THRSP, WFDC1
Column: main.nxml-Table_1-Gene

Genes (5): AREG, EGR4, GAPDH, SRC, THRSP
Column: main.nxml-Table_2-Gene_Symbol

Paper: PMC11964539
